Source: Rummagene, which extracts columns of genes from supplementary tables. Genes are given as human symbols even where the study used another organism, and not in the table's order.

Genes (6): HNF1B GCK HNF4A CEL PDX1 HNF1A
Column: fendo-15-1427413.nxml-Table_2-Type

Paper: PMC11461259
